Paper: PMC7816303
Source: Rummagene, which extracts columns of genes from supplementary tables. Genes are given as human symbols even where the study used another organism, and not in the table's order.

Column: 12943_2021_1314_MOESM3_ESM.xls-Table_S3-Unnamed_4
Caption: Two GEO datasets (GSE1**3**)  Additional file 3: Table S3. Most significant up-regulated circRNAs in amplificated chromosomes
Genes (20): DDX17 PAM TXNDC11 KAT7 PABPC1 SDHC KPNB1 ETF1 WSB1 PRELID2 CREBBP ZC3H11A SMG1 PRRC2C BOLA2 TLK2 TMEM71 SCAMP4 BPTF ZNF880
